Source: Rummagene, which extracts columns of genes from supplementary tables. Genes are given as human symbols even where the study used another organism, and not in the table's order.

Genes (16): ACTB, ANXA1, ARHGAP15, CAP1, CAV1, CLTCL1, CTNNA2, CXADR, DYNC1H1, HSP90AB1, HSPA2, LAMP2, PIR, RAB11FIP1, RAB15, VIM
Column: molecules-30-03815.nxml-Table_2-Gene

Genes (15): ACLY, ACTB, ANXA1, CGN, DMD, DNAH6, DYNC1H1, LRPPRC, MAP4, MYH8, MYL3, P4HB, PLEC, PPP1R12A, PPP1R9A
Column: molecules-30-03815.nxml-Table_3-Gene

Paper: PMC12473073
